Source: Rummagene, which extracts columns of genes from supplementary tables. Genes are given as human symbols even where the study used another organism, and not in the table's order.

Genes (21): CSNK1E, PER1, PER3, BMAL2, TIMELESS, CLOCK, CSNK2A1, CRY2, EGR3, DHX15, PER2, CNR1, RORB, BHLHE41, CSNK1D, NPAS2, AANAT, NFIL3, NR1D1, BMAL1, TIPIN
Column: v1.xml-Table_I-Gene

Paper: PMC4397914
